Gene lists read by software from the paper's tables and supplementary files (Rummagene). Names were converted to human gene symbols, whatever the organism studied; row order is not kept.

Genes (13): STMN2 EPHA3 NLRP6 NPDC1 CDX1 MCHR1 KCNK10 CCDC185 MCCC1 TMEM176B GATA4 RAET1L ADRA1D
Column: v1.xml-Table_2-Gene

Paper: PMC4681600
